Paper: PMC6635071
Gene lists read by software from the paper's tables and supplementary files (Rummagene). Names were converted to human gene symbols, whatever the organism studied; row order is not kept.

Column: v1.xml-Table_2-Unnamed_0
Genes (15): ALK, EGFR, EPHA3, ERBB2, FGFR1, KRAS, MET, NOTCH1, NRAS, NTRK2, PIK3CA, PTEN, RET, STK11, TP53
